Gene lists read by software from the paper's tables and supplementary files (Rummagene). Names were converted to human gene symbols, whatever the organism studied; row order is not kept.

Genes (6): ANK3 SLC40A1 ACTB FKBP11 GGH CCDC80
Column: 13048_2025_Article_1871.nxml-Table_1-Primers

Paper: PMC12676869
